Paper: PMC8959795
Gene lists read by software from the paper's tables and supplementary files (Rummagene). Names were converted to human gene symbols, whatever the organism studied; row order is not kept.

Column: 13073_2022_1034_MOESM2_ESM.docx-2-Gene
Caption: We identified 1**2**  Additional file 2: Table S1. Description of 12 studies evaluated for benchmarking analysis. Table S3. Datasets included in the analysis of 8-gene signature performance in distinguishing severe outcomes for patients with other viral infections. Table S4. Description of the eight genes in the model and their mean effect size and heterogeneity (τ2 ) values across all 100 iterations. Table S5. Statistical power to detect a range of AUCs depending on proportion of SD cases (P), given the sample size of the independent Colombia cohort (N=377). Table S6. Age-specific performance of the 8-gene XGBoost model and clinical warning signs at presentation in the independent cohort
Genes (8): BMAL1, CKAP4, GDPD5, LTF, PDGFRB, RASSF5, TGFBR3, UQCRQ
